Paper: PMC13528237
Source: Rummagene, which extracts columns of genes from supplementary tables. Genes are given as human symbols even where the study used another organism, and not in the table's order.

Column: FSN3-14-e72256-s001.docx-4-Gene
Genes (10): DCN, GCK, GH1, HNF1A, INHBA, INSR, MET, PLAT, SRRM1, TCF7L2
